Paper: PMC8517142
Gene lists read by software from the paper's tables and supplementary files (Rummagene). Names were converted to human gene symbols, whatever the organism studied; row order is not kept.

Column: fcell-09-747722.nxml--Unnamed_0
Caption: specific to the X chromosome and the ZFY gene specific to the Y chromosome (**Table 1**)  Primer information for PCRF9ZFYOCT4NANOGPGRMC1COX2PLAC8TP53BAXSOD2GSTM3GAPDHAml-XSRY-Y
Genes (11): MT-CO2 POU5F1 SOD2 ZFY GSTM3 TP53 PLAC8 F9 NANOG PGRMC1 BAX
